Paper: PMC10898066 (part 1 of 3)
Source: Rummagene, which extracts columns of genes from supplementary tables. Genes are given as human symbols even where the study used another organism, and not in the table's order.

Column: 40478_2024_1740_MOESM2_ESM.xlsx-PrimaryGBM_SURFME-ENSG_ID
Genes (2253): ABCA1, ABCA12, ABCA13, ABCA2, ABCA3, ABCA4, ABCA5, ABCA6, ABCA7, ABCA8, ABCA9, ABCB1, ABCB11, ABCB4, ABCB5, ABCB9, ABCC1, ABCC10, ABCC11, ABCC12, ABCC2, ABCC3, ABCC4, ABCC5, ABCC6, ABCC8, ABCC9, ABCG1, ABCG2, ABCG4, ABHD2, ACE, ACE2, ACHE, ACKR1, ACKR2, ACKR3, ACKR4, ACP2, ACVR1, ACVR1B, ACVR1C, ACVR2A, ACVR2B, ACVRL1, ADAM10, ADAM11, ADAM12, ADAM15, ADAM17, ADAM19, ADAM20, ADAM21, ADAM22, ADAM23, ADAM28, ADAM29, ADAM33, ADAM8, ADAM9, ADCY2, ADCY3, ADCY4, ADCY5, ADCY6, ADCY7, ADCY9, ADCYAP1R1, ADGRA1, ADGRA2, ADGRA3, ADGRB1, ADGRB2, ADGRB3, ADGRD1, ADGRE1, ADGRE2, ADGRE3, ADGRE5, ADGRF1, ADGRF3, ADGRF4, ADGRF5, ADGRG1, ADGRG2, ADGRG3, ADGRG4, ADGRG6, ADGRG7, ADGRL1, ADGRL2, ADGRL3, ADGRL4, ADGRV1, ADIPOR1, ADIPOR2, ADORA1, ADORA2A, ADORA2B, ADRA1A, ADRA1B, ADRA1D, ADRA2A, ADRA2C, ADRB1, ADRB2, ADRB3, AGER, AGTR1, AGTRAP, AJAP1, ALCAM, ALG10B, ALK, ALPL, ALPP, AMHR2, AMIGO1, AMIGO2, AMIGO3, AMN, ANKH, ANO1, ANO10, ANO2, ANO3, ANO4, ANO5, ANO6, ANO7, ANO8, ANO9, ANOS1, ANPEP, ANTXR1, ANTXR2, ANXA1, ANXA13, ANXA2, ANXA4, ANXA5, ANXA9, AOC3, APCDD1, APLNR, APLP1, APLP2, APOBR, APP, AQP1, AQP11, AQP3, AQP4, AQP5, AQP6, AQP7, AREG, ARMH4, ART3, ASGR1, ASIC1, ASIC2, ASIC3, ASIC4, ASTN1, ASTN2, ATG9A, ATP11A, ATP11C, ATP13A1, ATP13A2, ATP13A3, ATP13A5, ATP1A1, ATP1A2, ATP1A3, ATP1B1, ATP1B2, ATP1B3, ATP1B4, ATP2B1, ATP2B2, ATP2B3, ATP2B4, ATP6AP2, ATP6V0A2, ATP7A, ATP8A2, ATRAID, ATRN, ATRNL1, AVPR1A, AVPR1B, AVPR2, AXL, AZGP1, BACE1, BACE2, BAMBI, BCAM, BCAN, BDKRB2, BEST1, BEST2, BEST3, BEST4, BGN, BMPR1A, BMPR1B, BMPR2, BOC, BSG, BSND, BST1, BST2, BTC, BTLA, BTN1A1, BTN2A1, BTN2A2, BTN3A1, BTN3A2, BTN3A3, BTNL8, C11orf24, C11orf87, C14orf132, C19orf18, C19orf38, C1orf159, C1orf210, C3, C3AR1, C3orf80, C5AR1, C5AR2, C5orf15, CA12, CA14, CA4, CA9, CABP7, CACHD1, CACNA1A, CACNA1C, CACNA1G, CACNA1H, CACNA1I, CACNA1S, CACNG1, CACNG2, CACNG3, CACNG4, CACNG5, CACNG6, CACNG7, CACNG8, CADM1, CADM2, CADM3, CADM4, CALCR, CALCRL, CALHM2, CALHM5, CALN1, CALY, CASD1, CATSPER1, CATSPER2, CATSPER3, CATSPERD, CATSPERE, CATSPERG, CBARP, CCKAR, CCKBR, CCR1, CCR10, CCR3, CCR4, CCR5, CCR6, CCR7, CCRL2, CD101, CD109, CD14, CD151, CD163, CD163L1, CD164, CD177, CD180, CD1D, CD200, CD200R1, CD207, CD22, CD226, CD247, CD248, CD27, CD274, CD276, CD28, CD300C, CD302, CD320, CD33, CD34, CD36, CD37, CD38, CD3G, CD4, CD40, CD44, CD46, CD47, CD5, CD53, CD55, CD58, CD59, CD6, CD63, CD68, CD7, CD70, CD72, CD74, CD79A, CD79B, CD80, CD81, CD82, CD83, CD84, CD86, CD8A, CD8B, CD9, CD93, CD96, CD99, CD99L2, CDC50A, CDCP1, CDH1, CDH10, CDH11, CDH13, CDH15, CDH17, CDH18, CDH19, CDH2, CDH20, CDH22, CDH23, CDH24, CDH26, CDH3, CDH4, CDH5, CDH6, CDH7, CDH8, CDH9, CDHR1, CDHR2, CDHR3, CDHR4, CDON, CEACAM1, CEACAM19, CELSR1, CELSR2, CELSR3, CEMIP2, CFAP95, CFL1, CFTR, CHL1, CHODL, CHPT1, CHRM1, CHRM2, CHRM3, CHRM4, CHRM5, CHRNA1, CHRNA10, CHRNA3, CHRNA4, CHRNA5, CHRNA6, CHRNA7, CHRNA9, CHRNB1, CHRNB2, CHRND, CHRNE, CKAP4, CLCA2, CLCN3, CLCNKB, CLDN1, CLDN10, CLDN11, CLDN12, CLDN14, CLDN15, CLDN16, CLDN18, CLDN19, CLDN2, CLDN20, CLDN23, CLDN24, CLDN3, CLDN4, CLDN5, CLDN6, CLDN7, CLDN9, CLDND1, CLEC1A, CLEC2B, CLEC2D, CLEC4A, CLMP, CLN3, CLPTM1, CLRN1, CLRN2, CLSTN1, CLSTN2, CLSTN3, CLTRN, CMKLR1, CMKLR2, CMTM6, CNGA1, CNNM2, CNNM3, CNNM4, CNR1, CNST, CNTFR, CNTN1, CNTN2, CNTN3, CNTN5, CNTN6, CNTNAP1, CNTNAP2, CNTNAP3, CNTNAP3B, CNTNAP4, CNTNAP5, COL13A1, COL23A1, COLEC12, COMT, CORIN, CPD, CPM, CPO, CRB1, CRB2, CRB3, CRHR1, CRIM1, CRIPTO, CRTAM, CSF1, CSF1R, CSF2RA, CSF3R, CSMD2, CSMD3, CSPG4, CSPG5, CTLA4, CTNS, CUZD1, CX3CL1, CX3CR1, CXADR, CXCL16, CXCR4, CXCR5, CYBB, CYSLTR1, CYSLTR2, DAG1, DAGLA, DAGLB, DCBLD1, DCBLD2, DCC, DCHS1, DCHS2, DCST1, DCSTAMP, DCT, DDR1, DDR2, DGCR2, DISP1, DISP2, DISP3, DLK1, DLK2, DLL1, DLL3, DLL4, DNER, DPP10, DPP4, DPP6, DRD1, DRD2, DRD4, DSC1, DSC2, DSC3, DSCAM, DSCAML1, DSG2, DSG3, DUOX1, DUOX2, DUOXA1, DYSF, EBP, ECE1, ECSCR, EDA, EDA2R, EDNRA, EDNRB, EFNA1, EFNA2, EFNA3, EFNA4, EFNA5, EFNB1, EFNB2, EFNB3, EGF, EGFR, ELAPOR1, ELAPOR2, ELFN1, ELFN2, EMB, EMCN, EMP1, EMP2, EMP3, ENG, ENPEP, ENPP1, ENPP3, ENPP4, ENPP5, ENPP6, ENTPD1, ENTPD2, ENTPD3, ENTPD6, ENTPD8, EPCAM, EPGN, EPHA1, EPHA10, EPHA2, EPHA3, EPHA4, EPHA5, EPHA7, EPHA8, EPHB1, EPHB2, EPHB3, EPHB4, EPHB6, EPOR, EQTN, ERBB2, ERBB3, ERBB4, EREG, ERMAP, ERMP1, ERVMER34-1, ERVV-1, ERVV-2, ERVW-1, ESAM, ESYT3, EVA1C, EVC, EVC2, EVI2A, EVI2B, F11R, F2R, F2RL1, F2RL2, F2RL3, F3, FAIM2, FAM168B, FAM171A1, FAM171A2, FAM171B, FAM174A, FAM174B, FAP, FAS, FAT1, FAT2, FAT3, FAT4, FCER1G, FCGR1A, FCGR2A, FCGR2B, FCGR3A, FCGRT, FCRL6, FFAR4, FGFR1, FGFR2, FGFR3, FGFR4, FGFRL1, FKRP, FLRT1, FLRT2, FLRT3, FLT1, FLT3, FLT3LG, FLT4, FLVCR1, FLVCR2, FNDC10, FNDC4, FNDC5, FOLH1, FOLR1, FOLR2, FPR1, FPR3, FRAS1, FREM2, FRRS1, FURIN, FXYD1, FXYD3, FZD1, FZD2, FZD3, FZD4, FZD5, FZD6, FZD7, FZD8, FZD9, GABBR1, GABBR2, GABRA1, GABRA2, GABRA3, GABRA4, GABRA5, GABRB1, GABRB2, GABRB3, GABRD, GABRE, GABRG1, GABRG2, GABRG3, GABRP, GABRR1, GABRR2, GALR1, GALR2, GALR3, GAS1, GDPD2, GDPD5, GFRA1, GFRA2, GFRA3, GFY, GGT1, GGT7, GHR, GHRHR, GINM1, GIPR, GJA1, GJA3, GJA9, GJB1, GJB2, GJB3, GJB6, GJC1, GJC2, GJC3, GJD3, GJD4, GLDN, GLIPR1, GLIPR1L1, GLMP, GLP1R, GLRA2, GLRA3, GLRB, GP1BA, GP1BB, GP5, GP6, GPA33, GPBAR1, GPC1, GPC2, GPC3, GPC4, GPC5, GPC6, GPER1, GPM6A, GPM6B, GPNMB, GPR101, GPR107, GPR108, GPR12, GPR132, GPR135, GPR137, GPR137B, GPR137C, GPR139, GPR143, GPR146, GPR15, GPR150, GPR151, GPR153, GPR155, GPR156, GPR157, GPR158, GPR160, GPR161, GPR162, GPR17, GPR173, GPR174, GPR176, GPR18, GPR180, GPR183, GPR19, GPR20, GPR22, GPR27, GPR3, GPR34, GPR35, GPR37, GPR37L1, GPR39, GPR4, GPR45, GPR50, GPR52, GPR55, GPR61, GPR62, GPR63, GPR65, GPR68, GPR75, GPR78, GPR83, GPR84, GPR85, GPR87, GPR88, GPRC5A, GPRC5B, GPRC5C, GPRC5D, GRAMD1B, GRIA1, GRIA2, GRIA3, GRIA4, GRID1, GRID2, GRIK1, GRIK2, GRIK3, GRIK4, GRIK5, GRIN1, GRIN2A, GRIN2B, GRIN2C, GRIN2D, GRIN3B, GRM1, GRM2, GRM3, GRM4, GRM5, GRM7, GRM8, GRPR, GSG1, GSG1L, GYPC, HAS2, HAS3, HAVCR1, HAVCR2, HBEGF, HCAR1, HCAR3, HCN1, HCN2, HCN3, HCN4, HCRTR1, HCST, HEG1, HEPACAM, HEPACAM2, HEPH, HFE, HHLA2, HLA-A, HLA-B, HLA-C, HLA-DMA, HLA-DMB, HLA-DOA, HLA-DOB, HLA-DPA1, HLA-DPB1, HLA-DQA1, HLA-DQA2, HLA-DQB2, HLA-DRA, HLA-DRB1, HLA-DRB5, HLA-F, HLA-G, HM13, HPN, HRH1, HRH2, HRH3, HRH4, HSP90AA1, HSP90AB1, HSPA2, HSPA5, HSPA8, HTR1A, HTR1B, HTR1D, HTR2A, HTR2B, HTR3A, HTR3B, HTR3C, HTR4, HTR5A, HTR6, HTR7, HVCN1, HYAL2, ICAM1, ICAM2, ICAM3, ICAM4, ICAM5, ICOSLG, IFITM1, IFITM10, IFITM2, IFITM3, IFNAR1, IFNAR2, IFNGR1, IFNGR2, IFNLR1, IGDCC3, IGDCC4, IGF1R, IGF2R, IGFLR1, IGSF1, IGSF11, IGSF21, IGSF3, IGSF5, IGSF6, IGSF8, IGSF9, IGSF9B, IL10RA, IL10RB, IL11RA, IL12RB1, IL12RB2, IL13RA1, IL13RA2, IL15RA, IL17RA, IL17RB, IL17RC, IL17RD, IL17RE, IL18R1, IL1R1, IL1R2, IL1RAP, IL1RAPL1, IL1RAPL2, IL20RA, IL20RB, IL21R, IL22RA1, IL27RA, IL2RB, IL2RG, IL31RA, IL33R, IL36R, IL3RA, IL4R, IL5RA, IL6R, IL6ST, IL7R, IL9R, ILDR1, IMPG2, INSR, INSRR, IRAG1, ISLR2, ITFG1, ITGA1, ITGA10, ITGA11, ITGA2, ITGA2B, ITGA3, ITGA4, ITGA5, ITGA6, ITGA7, ITGA8, ITGA9, ITGAE, ITGAL, ITGAM, ITGAV, ITGAX, ITGB1, ITGB2, ITGB3, ITGB4, ITGB5, ITGB6, ITGB7, ITGB8, ITM2B, ITM2C, ITPRIP, IYD, IZUMO1, IZUMO1R, JAG1, JAG2, JAM2, JAM3, JAML, KCNA1, KCNA2, KCNA3, KCNA4, KCNA5, KCNA6, KCNB1, KCND2, KCNG1, KCNG3, KCNG4, KCNH1, KCNH2, KCNH5, KCNJ1, KCNJ10, KCNJ12, KCNJ16, KCNJ3, KCNJ4, KCNJ5, KCNK1, KCNK4, KCNK5, KCNK9, KCNMA1, KCNMB1, KCNMB2, KCNMB3, KCNMB4, KCNQ1, KCNQ2, KCNQ3, KCNQ4, KCNQ5, KCNS1, KCNS3, KCNT2, KCNU1, KDR, KEL, KIAA0319, KIAA0319L, KIAA1549L, KIRREL1, KIRREL2, KIRREL3, KISS1R, KIT, KITLG, KL, KLRC1, KLRC2, KLRC3, KLRD1, KLRG1, KLRK1, KREMEN1, KREMEN2, L1CAM, LAG3, LAIR1, LAMP1, LAMP2, LAMP3, LAMP5, LAT, LAT2, LAX1, LAYN, LCT, LDLR, LDLRAD3, LDLRAD4, LEPR, LGR4, LGR5, LGR6, LHCGR, LHFPL1, LHFPL4, LHFPL5, LIFR, LILRB3, LILRB4, LIME1, LINGO1, LINGO3, LINGO4, LMAN2, LMAN2L, LMBR1, LMBR1L, LMBRD1, LMBRD2, LNPEP, LPAR1, LPAR2, LPAR3, LPAR4, LPAR5, LPAR6, LPL, LRFN1, LRFN2, LRFN3, LRFN4, LRIG1, LRIG2, LRIG3, LRIT3, LRP1, LRP10, LRP11, LRP12, LRP1B, LRP2, LRP3, LRP4, LRP5, LRP6, LRP8, LRRC15, LRRC24, LRRC25, LRRC26, LRRC32, LRRC37A, LRRC37A2, LRRC37A3, LRRC37B, LRRC3B, LRRC4, LRRC4B, LRRC4C, LRRC8A, LRRC8B, LRRC8C, LRRC8D, LRRC8E, LRRN1, LRRN2, LRRN3, LRRN4, LRRN4CL, LRRTM1, LRRTM2, LRRTM3, LRRTM4, LRTM1, LRTM2, LSAMP, LSMEM1, LSR, LTB4R, LTB4R2, LTBR, LTK, LY6E, LY6G5B, LY6G5C, LY6G6C, LY6H, LY6K, LY75, LYNX1, LYPD1, LYPD3, LYPD5, LYPD6, LYPD6B, LYSMD3, LYVE1, M6PR, MAG, MAGT1, MALRD1, MAMDC4, MANSC1, MANSC4, MARVELD1, MARVELD2, MC1R, MC4R, MC5R, MCAM, MCHR1, MCOLN1, MCOLN2, MCOLN3, MDGA1, MDGA2, MEGF10, MEGF11, MEGF8, MEGF9, MELTF, MEP1B, MERTK, MET, MFAP3, MFAP3L, MFRP, MFSD11, MFSD12, MFSD2A, MFSD2B, MFSD6, MFSD8, MICB, MILR1, MINAR1, MIP, MME, MMP14, MMP16, MMP17, MMP24, MMP25, MOG, MOSMO, MPEG1, MPL, MPZ, MPZL1, MPZL2, MPZL3, MR1, MRC2, MRGPRE, MRGPRF, MRGPRX3, MS4A2, MS4A6A, MSLN, MSR1, MST1R, MTNR1A, MTNR1B, MUC1, MUC12, MUC13, MUC20, MUC22, MUC3A, MUC4, MUCL3, MUSK, MXRA8, MYADM, MYOF, NAALAD2, NAALADL1, NAGPA, NALCN, NCAM1, NCAM2, NCMAP, NCR3, NCR3LG1, NCSTN, NECTIN1, NECTIN2, NECTIN3, NECTIN4, NEGR1, NEMP1, NEO1, NETO1, NETO2, NFAM1, NFASC, NGFR, NIPA1, NIPA2, NIPAL1, NIPAL2, NIPAL3, NIPAL4, NKAIN1, NKAIN2, NKAIN3, NLGN1, NLGN2, NLGN3, NLGN4X, NLGN4Y, NMBR, NMUR1, NMUR2, NOTCH1, NOTCH2, NOTCH3, NOTCH4, NOX4, NPC1, NPC1L1, NPFFR1, NPHS1, NPR1, NPR2, NPR3, NPTN, NPTXR, NPY1R, NPY2R, NPY4R, NRCAM, NRG1, NRG2, NRG3, NRG4, NRN1, NRN1L, NRP1, NRP2, NRROS, NRXN1, NRXN2, NRXN3, NT5E, NTM, NTNG1, NTNG2, NTRK1, NTRK2, NTRK3, NTSR1, NTSR2, NUP210, NUP210L, OCLN, OMG, OPALIN, OPCML, OPN1SW, OPN3, OPN4, OPRD1, OPRL1, OPRM1, OR13A1, OR1F1, OR1L8, OR2AE1, OR2AG2, OR2B6, OR2C1, OR2F1, OR2L13, OR2L2, OR2L3, OR2L5, OR2M3, OR2M4, OR4A16, OR4C6, OR4D1, OR4N4, OR51E2, OR52I2, OR52N2, OR7C1, OR7D2, OSMR, OSTM1, OTOA, OTOF, OXGR1, OXTR, P2RX3, P2RX4, P2RX5, P2RX6, P2RX7, P2RY1, P2RY11, P2RY12, P2RY13, P2RY14, P2RY2, P2RY4, P2RY6, P4HB, PAG1, PAM, PANX1, PANX2, PAQR5, PAQR6, PAQR7, PAQR8, PAQR9, PARM1, PCDH1, PCDH10, PCDH11X, PCDH11Y, PCDH12, PCDH15, PCDH17, PCDH18, PCDH19, PCDH7, PCDH8, PCDH9, PCDHA1, PCDHA10, PCDHA11, PCDHA12, PCDHA13, PCDHA2, PCDHA3, PCDHA4, PCDHA5, PCDHA6, PCDHA7, PCDHA8, PCDHA9, PCDHAC1, PCDHAC2, PCDHB1, PCDHB10, PCDHB11, PCDHB12, PCDHB13, PCDHB14, PCDHB15, PCDHB2, PCDHB3, PCDHB4, PCDHB5, PCDHB6, PCDHB7, PCDHB8, PCDHB9, PCDHGA1, PCDHGA10, PCDHGA11, PCDHGA12, PCDHGA2, PCDHGA3, PCDHGA4, PCDHGA5, PCDHGA6, PCDHGA7, PCDHGA8, PCDHGA9, PCDHGB1, PCDHGB2, PCDHGB3, PCDHGB4, PCDHGB5, PCDHGB6, PCDHGB7, PCDHGC3, PCDHGC4, PCDHGC5, PCNX1, PCNX2, PCSK5, PDCD1LG2, PDGFRA, PDGFRB, PDPN, PEAR1, PGAP1, PGAP6, PHEX, PI16, PIEZO1, PIEZO2, PIGO, PIGR, PIGT, PIK3IP1, PILRA, PILRB, PKD1, PKD1L1, PKD1L3, PKD2, PKD2L1, PKDREJ, PKHD1, PKHD1L1, PLA2R1, PLAU, PLAUR, PLB1, PLD5, PLET1, PLGRKT, PLP1, PLPP1, PLPP2, PLPP3, PLPP5, PLPPR1, PLPPR4, PLPPR5, PLSCR1, PLVAP, PLXDC1, PLXDC2, PLXNA1, PLXNA2, PLXNA3, PLXNA4, PLXNB1, PLXNB2, PLXNB3, PLXNC1, PLXND1, PMEL, PMEPA1, PMP22, PODXL, PODXL2, POPDC1, PRIMA1, PRLR, PRND, PRNP, PROCR, PROKR1, PROM1, PROM2, PRPH2, PRR7, PRRG1, PRRG2, PRRT1, PRRT2, PRRT3, PRSS8, PRTG, PSCA, PSEN1, PSEN2, PTAFR, PTCH1, PTCH2, PTCHD1, PTCHD4, PTGDR2, PTGER1, PTGER2, PTGER3, PTGER4, PTGFR, PTGFRN, PTGIR, PTH1R, PTH2R, PTK7, PTPRA, PTPRB, PTPRC, PTPRD, PTPRE, PTPRF, PTPRG, PTPRH, PTPRJ, PTPRK, PTPRM, PTPRN, PTPRN2, PTPRO, PTPRQ, PTPRR, PTPRS, PTPRT, PTPRU, PTPRZ1, PTTG1IP, PVR, QRFPR, QSOX1, QSOX2, RAET1E, RAET1G, RAET1L, RAMP1, RAMP2, RAMP3, RECK, RELL1, RELT, RET, RGMA, RGMB, RGR, RHAG, RHBDF2, RHBDL2, RHBG, RNF128, RNF13, RNF130, RNF149, RNF150, RNF167, RNF43, RNFT1, ROBO1, ROBO2, ROBO3, ROR1, ROR2, RPN1, RPRM, RPRML, RRH, RTN4R, RTN4RL1, RTN4RL2, RTP1, RTP2, RXFP1, RXFP4, RYK, S1PR1, S1PR2, S1PR3, S1PR5, SCAMP5, SCAP, SCARA5, SCARB1, SCARB2, SCARF1, SCARF2, SCN11A, SCN1A, SCN1B, SCN2A, SCN2B, SCN3A, SCN3B, SCN4A, SCN4B, SCN5A, SCN7A, SCN8A, SCN9A, SCNN1A, SCNN1B, SCNN1D, SCNN1G, SDC1, SDC2, SDC3, SDC4, SDK1, SDK2, SECTM1, SELL, SELPLG, SEMA4A, SEMA4B, SEMA4C, SEMA4D, SEMA4F, SEMA4G, SEMA5A, SEMA5B, SEMA6A, SEMA6B, SEMA6C, SEMA6D, SEMA7A, SERINC1, SERINC2, SERINC3, SERINC4, SERINC5, SEZ6, SEZ6L2, SGCA, SGCB, SGCD, SGCE, SGCG, SHH, SHISA4, SHISA6, SHISA7, SHISA8, SHISA9, SHISAL1, SIDT1, SIDT2, SIGIRR, SIGLEC1, SIGLEC14, SIGLEC15, SIGLEC8, SIRPA, SIRPB1, SLAMF7, SLAMF8, SLAMF9, SLC10A3, SLC10A4, SLC10A5, SLC10A6, SLC10A7, SLC11A1, SLC11A2, SLC12A1, SLC12A2, SLC12A3, SLC12A4, SLC12A5, SLC12A6, SLC12A7, SLC12A8, SLC12A9, SLC13A3, SLC13A4, SLC13A5, SLC14A1, SLC14A2, SLC15A1, SLC15A2, SLC15A3, SLC15A4, SLC16A1, SLC16A12, SLC16A2, SLC16A3, SLC16A4, SLC16A5, SLC16A6, SLC16A7, SLC16A8, SLC17A5, SLC17A6, SLC17A7, SLC17A8, SLC17A9, SLC18A1, SLC18A3, SLC19A1, SLC19A2, SLC19A3, SLC1A1, SLC1A2, SLC1A3, SLC1A4, SLC1A5, SLC1A6, SLC20A2, SLC22A1, SLC22A13, SLC22A14, SLC22A15, SLC22A17, SLC22A23, SLC22A3, SLC22A4, SLC22A5, SLC22A7, SLC23A1, SLC23A2, SLC24A1, SLC24A2, SLC24A3, SLC24A4, SLC24A5, SLC26A1, SLC26A11, SLC26A2, SLC26A4, SLC26A6, SLC26A7, SLC26A8, SLC26A9, SLC27A1, SLC27A6, SLC28A1, SLC28A3, SLC29A1, SLC29A2, SLC29A3, SLC29A4, SLC2A1, SLC2A10, SLC2A11, SLC2A12, SLC2A13, SLC2A14, SLC2A2, SLC2A3, SLC2A4, SLC2A5, SLC2A6, SLC2A8, SLC2A9, SLC30A1, SLC30A10, SLC30A5, SLC31A1, SLC33A1, SLC34A1, SLC34A2, SLC34A3, SLC35A5, SLC35F4, SLC35G1, SLC35G2, SLC36A1, SLC36A3, SLC36A4, SLC37A1, SLC37A2, SLC37A3, SLC38A1, SLC38A11, SLC38A12, SLC38A2, SLC38A4, SLC38A5, SLC38A8, SLC38A9, SLC39A1, SLC39A10, SLC39A11, SLC39A12, SLC39A14, SLC39A2, SLC39A3, SLC39A4, SLC39A5, SLC39A6, SLC39A8, SLC39A9, SLC3A1, SLC3A2, SLC40A1, SLC41A1, SLC41A2, SLC41A3, SLC43A1, SLC43A2, SLC43A3, SLC44A1, SLC44A2, SLC44A3, SLC44A4, SLC44A5, SLC45A2, SLC45A4, SLC46A1, SLC46A3, SLC47A1, SLC47A2, SLC49A3, SLC49A4, SLC4A10, SLC4A11, SLC4A2, SLC4A3, SLC4A4, SLC4A5, SLC4A7, SLC4A8, SLC4A9, SLC51A, SLC51B, SLC52A1, SLC52A2, SLC52A3, SLC5A1, SLC5A10, SLC5A11, SLC5A12, SLC5A2, SLC5A3, SLC5A4, SLC5A5, SLC5A6, SLC5A9, SLC60A1, SLC60A2, SLC61A1, SLC66A1, SLC67A1, SLC6A1, SLC6A11, SLC6A12, SLC6A13, SLC6A15, SLC6A16, SLC6A17, SLC6A2, SLC6A20, SLC6A3, SLC6A4, SLC6A6, SLC6A8, SLC6A9, SLC71A1, SLC7A1, SLC7A10, SLC7A11, SLC7A14, SLC7A2, SLC7A3, SLC7A4, SLC7A5, SLC7A6, SLC7A9, SLC8A1, SLC8A2, SLC8A3, SLC8B1, SLC9A1, SLC9A2, SLC9A3, SLC9A4, SLC9A6, SLC9A7, SLC9D1, SLCO1A2, SLCO1B3, SLCO1C1, SLCO2A1, SLCO2B1, SLCO3A1, SLCO4A1, SLCO4C1, SLCO5A1, SLITRK1, SLITRK2, SLITRK3, SLITRK4, SLITRK5, SLITRK6, SLMAP, SMAGP, SMIM1, SMO, SMPDL3B, SORCS1, SORCS2, SORCS3, SORL1, SORT1, SPINT2, SPN, SPNS2, SPNS3, SPPL2A, SPPL2B, SPRN, SSPN, SSR1, SSTR1, SSTR2, STAB1, STAB2, STBD1, STIM1, STIMATE, STRA6, STS, STT3B, STX1A, SUCNR1, SUCO, SUSD1, SUSD2, SUSD4, SUSD5, SUSD6, SV2A, SV2B, SV2C, SVOPL, SYNDIG1, SYNPR, SYP, SYPL1, SYT8, TACR1, TACR2, TARM1, TAS1R1, TAS1R3, TAS2R10, TAS2R19, TAS2R20, TAS2R3, TAS2R31, TAS2R4, TAS2R43, TAS2R46, TAS2R5, TAS2R50, TBXA2R, TCIRG1, TCTN2, TCTN3, TECTA, TECTB, TEK, TENM1, TENM2, TENM3, TENM4, TEX101, TFPI, TFR2, TFRC, TGFA, TGFBR1, TGFBR2, TGFBR3, TGOLN2, THBD, THBS1, THSD1, THSD7A, THSD7B, THY1, TIE1, TIGIT, TIMD4, TLCD1, TLR1, TLR10, TLR2, TLR3, TLR4, TLR5, TLR6, TLR7, TLR9, TM4SF1, TM4SF18, TM4SF20, TM4SF4, TM7SF3, TM9SF1, TM9SF2, TM9SF3, TM9SF4, TMC1, TMC4, TMC5, TMC7, TMED1, TMED7, TMEFF1, TMEFF2, TMEM102, TMEM106A, TMEM106B, TMEM108, TMEM116, TMEM117, TMEM119, TMEM123, TMEM130, TMEM131L, TMEM132A, TMEM132B, TMEM132C, TMEM132D, TMEM132E, TMEM140, TMEM145, TMEM150A, TMEM150C, TMEM154, TMEM158, TMEM161A, TMEM170B, TMEM171, TMEM178A, TMEM178B, TMEM179B, TMEM182, TMEM184A, TMEM217, TMEM219, TMEM231, TMEM245, TMEM25, TMEM255A, TMEM255B, TMEM26, TMEM266, TMEM37, TMEM59, TMEM62, TMEM63A, TMEM63B, TMEM63C, TMEM65, TMEM67, TMEM87A, TMEM87B, TMEM8B, TMEM9, TMEM95, TMEM9B, TMIGD2, TMIGD3, TMPRSS11E, TMPRSS13, TMPRSS15, TMPRSS2, TMPRSS5, TMPRSS7, TMPRSS9, TMX3, TMX4, TNF, TNFRSF10A, TNFRSF10B, TNFRSF10C, TNFRSF10D, TNFRSF11A, TNFRSF12A, TNFRSF13C, TNFRSF14, TNFRSF19, TNFRSF1A, TNFRSF1B, TNFRSF21, TNFRSF25, TNFRSF4, TNFRSF8, TNFRSF9, TNFSF10, TNFSF12, TNFSF13B, TNFSF15, TNFSF18, TNFSF4, TNFSF8, TP53I13, TPBG, TPBGL, TPCN1, TPRA1, TRABD2A, TRABD2B, TRARG1, TRAT1, TREH, TREM2, TRHDE, TRIL, TRPA1, TRPC4, TRPC5, TRPC6, TRPC7, TRPM1, TRPM2, TRPM3, TRPM4, TRPM6, TRPM7, TRPM8, TRPV1, TRPV2, TRPV3, TRPV4, TSHR, TSPAN1, TSPAN10, TSPAN11, TSPAN12, TSPAN13, TSPAN14, TSPAN15, TSPAN16, TSPAN17, TSPAN18, TSPAN2, TSPAN3, TSPAN31, TSPAN32, TSPAN33, TSPAN4, TSPAN5, TSPAN6, TSPAN7, TSPAN9, TTYH1, TTYH2, TTYH3, TXNDC15, TYRO3, TYROBP, UBAC2, UGT8, ULBP1, ULBP2, ULBP3, UMODL1, UNC5A, UNC5B, UNC5C, UNC5D, UNC93B1, UPK1A, UPK2, UPK3B, UPK3BL1, USH2A, VANGL1, VANGL2, VASN, VCAM1, VIPR1, VLDLR, VMP1, VN1R1, VN1R2, VNN1, VNN2, VSIG1, VSIG10, VSIG10L, VSIG2, VSIR, VSTM4, VTCN1, XKR3, XKR8, XPNPEP2, XPR1, ZACN, ZDHHC11, ZDHHC11B, ZDHHC21, ZDHHC5, ZFYVE27, ZNRF3, ZP1, ZP3, ZP4, ZPLD1
